Source: Rummagene, which extracts columns of genes from supplementary tables. Genes are given as human symbols even where the study used another organism, and not in the table's order.

Genes (45): MYOCD, EMCN, ACTA2, SLC8A1, F8, RGS5, AQP2, KRT19, UMOD, CLEC10A, PLVAP, SMTN, WT1, CPA3, IDO1, CLCNKA, AQP1, SYNPO2, SYNM, SCNN1G, RBP1, LILRA5, CD3E, SLC12A1, CALB1, VIM, KRT18, PDLIM7, FCN1, SLC4A11, MYH11, LMOD1, PDGFRB, SLC12A3, TAGLN, DES, IGF2, CD3D, S100A8, PECAM1, PTPRO, PLN, SLC14A1, CNN1, TRPM6
Column: pnas.2103240118.sd02.xlsx-Dataset_S2B-Dataset_S2B_Previously_identified_benign_kidney_cell_type_marker_genes

Genes (158): ATP5PF, NDUFS8, ATP5MF, NDUFV1, NDUFB8, LRPPRC, PRDX3, SDHA, UQCRQ, VDAC2, IDH2, FH, ACO2, UQCR11, LDHA, TIMM8B, NDUFA6, ATP5F1D, ATP5PB, NDUFB4, GPI, SUCLA2, MGST3, NDUFS7, PDK4, BAX, DLST, NDUFS3, MRPS15, ETFDH, COX10, COX11, SLC25A4, COX7A2, ATP5MC1, DECR1, IDH3G, DLAT, NDUFAB1, AFG3L2, GLUD1, GPX4, ECHS1, MFN2, NQO2, VDAC1, ACAA1, CPT1A, ATP5F1B, NDUFB6, ATP5MC2, CYB5A, ATP6V1H, ATP5MG, SUCLG1, ATP6V1E1, FXN, NDUFS2, NDUFA1, IDH1, POR, COXFA4, NNT, BDH2, SURF1, MTRF1, SLC25A11, PMPCA, ATP5MC3, COX8A, SDHD, UQCR10, ATP1B1, ISCU, ECI1, ATP5F1C, UQCRC1, ISCA1, BCKDHA, IDH3A, COX17, PHB2, SLC25A12, SLC25A20, COX5B, MPC1, ETFA, ACADM, MDH1, ATP6V0B, UQCRC2, COX7B, NDUFB3, HTRA2, AIFM1, NDUFA5, PDHX, PDHA1, OAT, NDUFA9, ACAT1, ECH1, UQCRFS1, DLD, GOT2, CYC1, SDHC, IMMT, UQCRH, COX5A, NDUFS1, SLC25A5, ACAA2, MRPL34, NDUFS4, TIMM10, OGDH, SLC25A6, TCIRG1, ATP5F1A, SLC25A3, NDUFB5, MRPL35, ETFB, NDUFA7, NDUFA3, ATP6V1G1, NDUFB2, CYB5R3, LDHB, SDHB, PDP1, PDHB, MRPS12, OPA1, HADHB, ACADSB, NDUFS6, GRPEL1, ATP6V1C1, MDH2, ALAS1, CYCS, MRPS11, FDX1, HSPA9, ALDH6A1, ATP5F1E, HSD17B10, HCCS, ATP6V1D, PHYH, TIMM13, ATP5PO, NDUFC2, NDUFB1, MTX2, MRPL15
Column: pnas.2103240118.sd04.xlsx-OXIDATIVE_PHOSPHORYLATION_GENES-Dataset_S4A_OXIDATIVE_PHOSPHORYLATION_GENES_Expression; pnas.2103240118.sd04.xlsx-OXIDATIVE_PHOSPHORYLATION_GENES-Unnamed_1

Genes (140): VAMP5, NFKBIA, HLA-B, IL15, MYD88, HIF1A, TRIM21, PTGS2, CXCL11, PSMB8, IFI35, STAT4, OAS2, TNFAIP6, APOL6, ST3GAL5, STAT3, ITGB7, SSPN, IFITM3, EPSTI1, MVP, CASP1, SOCS1, BATF2, OASL, BTG1, PFKP, IFIH1, IRF8, CASP3, STAT1, LCP2, PSMB2, LYSMD2, IL10RA, MX1, CCL5, PARP12, CFB, TRIM14, IRF2, PML, HLA-A, TAP1, HELZ2, ZNFX1, BPGM, SP110, ICAM1, C1R, HLA-DRB1, STAT2, CD69, CXCL9, RBCK1, ARL4A, NFKB1, CMPK2, RIPK1, HLA-G, SAMHD1, IRF9, CASP4, IFI27, RAPGEF6, ISOC1, IRF7, IL6, VCAM1, IFITM2, NCOA3, TMT1B, GCH1, OGFR, PDE4B, HLA-DQA1, GZMA, TOR1B, IL18BP, C1S, UPP1, IL15RA, B2M, IRF1, LGALS3BP, RIGI, GBP4, TAPBP, HLA-DQA2, HLA-DMA, RNF213, ARID5B, MTHFD2, XAF1, FAS, UBE2L6, IFI44, CD74, CXCL10, FGL2, TNFAIP2, CIITA, NMI, SOCS3, IFI44L, IFI30, IFNAR2, CD40, IL4R, PTPN6, CCL2, PSMA2, CASP8, ISG15, SLC25A28, TNFSF10, PELI1, SAMD9L, CDKN1A, PARP14, SPPL2A, IDO1, PSMB9, RIPK2, PNP, NOD1, SERPING1, MX2, PSMB10, NAMPT, IL7, NLRC5, TNFAIP3, OAS3, ISG20, RTP4, LY6E, BST2, ST8SIA4
Column: pnas.2103240118.sd04.xlsx-INTERFERON_GAMMA_RESPONSE_GENES-Dataset_S4B_INTERFERON_GAMMA_RESPONSE_GENES_Expression

Genes (141): MTHFD2, SPPL2A, PARP12, PML, SOD2, PFKP, EPSTI1, IFI30, IFI44, HLA-B, CFB, CD74, IRF2, OASL, IFNAR2, ARID5B, OAS2, UPP1, IFI27, FAS, IRF8, TAPBP, ICAM1, RTP4, PSMB8, HLA-A, PELI1, PSMB10, CIITA, MVP, TNFAIP3, LY6E, SAMD9L, XAF1, HLA-DQA1, PSMB9, IFITM2, SERPING1, MX1, LGALS3BP, IFITM3, IL4R, NMI, STAT2, NAMPT, PTPN6, VCAM1, ARL4A, BPGM, PTGS2, BST2, NLRC5, HELZ2, IRF9, IFI44L, PSMB2, RAPGEF6, CCL2, NFKB1, SOCS3, IL10RA, TRIM14, OAS3, OGFR, HLA-DQA2, IRF1, SSPN, CXCL9, IL6, TNFAIP2, HLA-DRB1, SOCS1, BTG1, GBP4, CXCL10, RIPK2, ST3GAL5, SAMHD1, IL15, MYD88, HLA-DMA, TRIM21, TNFAIP6, PARP14, RNF213, NCOA3, STAT3, C1S, RIGI, CXCL11, TOR1B, PNP, ZNFX1, IFI35, RBCK1, APOL6, HIF1A, STAT1, NOD1, CASP4, ISOC1, STAT4, CASP8, ST8SIA4, IFIH1, IL7, SLC25A28, C1R, HLA-G, TAP1, PSMA2, GZMA, SP110, UBE2L6, CDKN1A, MX2, CCL5, IRF7, TNFSF10, FGL2, ISG15, RIPK1, IL18BP, TMT1B, CASP1, BATF2, VAMP5, LCP2, ITGB7, CD69, CD40, GCH1, PDE4B, LYSMD2, NFKBIA, ISG20, B2M, IDO1, IL15RA, CASP3, CMPK2
Column: pnas.2103240118.sd04.xlsx-INTERFERON_GAMMA_RESPONSE_GENES-Unnamed_1

Genes (117): IL15RA, CDKN1A, P2RX4, OSM, HBEGF, TNFSF15, IL15, GPR183, P2RX7, IL10RA, AXL, TNFRSF1B, SCARF1, SLC4A4, TLR2, LYN, EMP3, EDN1, FZD5, BEST1, C5AR1, NFKB1, MMP14, BTG2, CCL2, AHR, LIF, CD55, IL18R1, ITGA5, ACVR1B, CD69, LCP2, ADM, IL7R, INHBA, LY6E, TNFSF10, KLF6, MYC, RASGRP1, IL18, PVR, CCL5, CCL20, MET, RIPK2, GPC3, CXCL11, DCBLD2, IRF1, SCN1B, CCR7, IFITM1, IRF7, TNFAIP6, SLC11A2, TIMP1, CD48, STAB1, ITGB8, CD82, GCH1, LPAR1, HRH1, F3, MSR1, OSMR, PLAUR, CXCL9, OLR1, ABCA1, SELL, PTGER4, TNFSF9, SELENOS, RELA, CSF1, LDLR, BST2, CALCRL, PDE4B, RHOG, CD70, LCK, ABI1, RTP4, NAMPT, CCRL2, AQP9, GABBR1, ICAM1, IL1B, CD40, NFKBIA, SPHK1, CXCL10, RGS1, ATP2B1, RAF1, IFNGR2, CX3CL1, SLC7A1, HIF1A, SERPINE1, SLC31A1, PTPRE, TAPBP, NMI, TPBG, SLC31A2, IL4R, IL6, TLR3, IRAK2, RNF144B, CD14
Column: pnas.2103240118.sd04.xlsx-INFLAMMATORY_RESPONSE_GENES-Dataset_S4C_INFLAMMATORY_RESPONSE_GENES_Expression; pnas.2103240118.sd04.xlsx-INFLAMMATORY_RESPONSE_GENES-Unnamed_1

Paper: PMC8214680
